Paper: PMC3747513
Gene lists read by software from the paper's tables and supplementary files (Rummagene). Names were converted to human gene symbols, whatever the organism studied; row order is not kept.

Column: bonejointres-02-169.nxml--Rat
Caption: List of identified nucleus pulposus markersKRT19†‡GPC3ANXA3PTNCD24KRT8†‡N-Cad†
Genes (6): PTN, CD24, ANXA3, KRT19, KRT8, GPC3

Column: bonejointres-02-169.nxml--Bovine
Caption: List of identified nucleus pulposus markersKRT19†‡GPC3ANXA3PTNCD24KRT8†‡N-Cad†
Genes (7): FOXF2, SNAP25, KRT19, KRT8, KRT18, SOSTDC1, FOXF1

Column: bonejointres-02-169.nxml--Human
Caption: List of identified nucleus pulposus markersKRT19†‡GPC3ANXA3PTNCD24KRT8†‡N-Cad†
Genes (6): CA12, KRT19, PAX1, FOXF1, HBB, KRT18
